Source: Rummagene, which extracts columns of genes from supplementary tables. Genes are given as human symbols even where the study used another organism, and not in the table's order.

Genes (8): PDGFA VEGFA MMP7 MMP9 MMP3 SNAI1 PDGFB ANGPTL4
Column: 12974_2022_2514_MOESM3_ESM.docx-0-Gene_Symbol; 12974_2022_2514_MOESM3_ESM.docx-0-Ensembl_Gene_ID
Caption: TJ proteins in CNS infection, including ROS generation, upregulation of matrix metallopeptidases (MMPs; e.g., MMP**3**)  Additional file 3: Table S3. Tight junction proteins related mRNAs

Genes (26): SCARA5 H2BC8 SLC2A2 SMTNL2 GJB1 TXNIP SERPINF2 EXTL1 CCDC187 H3C4 DNAH6 LCN12 THSD7A NEU1 SRGAP3 CHMP3 H2AC7 OR2B6 CDH12 CHAT CFAP47 ERP27 MGARP FOXJ1 CAPN3 LEFTY2
Column: 12974_2022_Article_2514.nxml--Gene_symbol; 12974_2022_Article_2514.nxml--Ensembl_gene_ID
Caption: To better understand the mechanism of SARS-CoV-**2**  The most significantly downregulated mRNAs in hBMECs upon infectionENSG00000204386ENSG00000115561ENSG00000169562ENSG00000165164ENSG00000137463ENSG00000260220ENSG00000070748ENSG00000143768–ENSG00000158008ENSG00000124657ENSG00000265972ENSG00000167711ENSG00000163581ENSG00000005108ENSG00000220721ENSG00000196866ENSG00000184925ENSG00000197409ENSG00000092529ENSG00000273802ENSG00000168079ENSG00000129654ENSG00000188176ENSG00000154162ENSG00000196220ENSG00000139055ENSG00000115423

Genes (59): CHI3L2 TNFRSF10B CLDN5 SCARA5 CXCL1 LCN2 IL1RAP TNFRSF11B CCL5 CXCL6 THSD7A OCLN CCL20 CXCL3 ICAM1 IL11 IL3RA IFNGR2 GJB1 TNFRSF12A TNFRSF10D RPL13A CXCL2 IL15RA IL17C IL1B CSF3 TXNIP PDZK1IP1 CHAT IL32 SRGAP3 IL6 RELT IL17RE PI3 TJP1 SERPINF2 CSF2 CXCL8 VCAM1 IL13RA2 CHI3L1 LEFTY2 OR2B6 TNF TNFRSF11A COXFA4L3 CXCR4 IL10RA CCL2 IFNAR2 CFB CD44 IL2RG IL12RB1 CD40 PTX3 EXTL1
Column: 12974_2022_2514_MOESM1_ESM.xlsx-Sheet1-Unnamed_2
Caption: Reverse transcription PCR was performed with **1**  Additional file 1: Table S1. Primers used for qPCR in this study

Genes (873): BCO2 FAM228B UNC13C H2BC4 SERPINE1 STING1 MYO1B MT4 NKD1 FOXA3 CFAP47 SPINT1 PHC2 UTY SYT17 HAS3 CACNG6 HDGF CXCL3 SRRM3 SNTB1 HK2 TM4SF19 PDLIM2 SQOR CYP3A5 TNFSF9 NSG1 GPR55 GPR146 NEK4 FLRT3 HOXD1 MAP3K8 HLA-B GPI VPS52 ASAP2 PDE1A KLF5 IL13RA2 HAAO P4HA2 SPI1 RMDN2 RHOV ADAM28 WNT9A H3C15 SERPINA1 CCDC30 AMACR EIF4B IL6 CHST15 SLC3A1 FGFR3 CDH12 PPP4R4 ADAMTS6 HMGA2 TXNIP INSYN2B LGALS1 SERPINF1 BIK PSORS1C2 NUAK1 KSR2 PDGFA NES MREG SMG1 ETS1 ARG2 TNFRSF10B OVOL2 KCNN4 CXCL1 MUC3A ATF6B SYT12 DKK1 MMP10 NFILZ PAX2 RSPH4A LRRC55 MPC2 SNAI3 PRSS22 PHLDA2 RHBDF2 PDZK1 LAPTM5 CX3CL1 PSAT1 PYROXD2 CLIP2 TNFAIP6 LRG1 INSIG2 ERRFI1 IFNGR2 EFCAB12 TOX2 TMEM158 NPY1R SLC2A1 SH3GL3 FHDC1 CDYL2 SEPTIN4 VSTM2L AK4 SH3PXD2A LAMP3 GBP3 CCT6B ENO2 HILPDA PBX1 CCDC187 ERP27 EFNA1 GPR37L1 UNC5B LHX2 PCDHGA9 BEST1 NTN1 HOXD11 NDRG1 RSKR PLCD4 INO80D SLC2A11 RIPK4 CFAP206 KDM8 SCHIP1 LOC102723996 CSF1 LYNX1 HUNK PODNL1 RUNX2 FGD6 GAPDH MT1M TNF H3C10 CEBPB POFUT4 KANK3 PRTN3 ADI1 HIVEP2 KAT6B SMTNL2 PPP2R2C ALDH1A1 DAW1 PTPRU LDHA ANKRD37 MYCBPAP S100A3 ALDOA L1CAM PDIA2 DENND2D B3GNT5 VSTM1 OSR2 SOHLH2 FAM162A PSD2 HOMER1 NOTUM GTF2IRD2 NKX3-1 IL15RA RUNX1 KIRREL2 TINAGL1 SLX1A FHIP1A DDIT4 H3C6 SCARA5 SH2B3 NLRP1 RIMBP3B VDR CPO MCHR1 IRAK2 PLXNA1 MUC2 PDZD2 KLK10 OSMR TRIML2 SLC25A21 DCDC1 SIK1 ARHGEF4 PODXL P4HA1 PARD3B CD24 ITGA10 TP53I11 MEFV RPS6KA2 TBC1D8 TMEM270 RAC2 KISS1R MUC16 SACK1B SLC2A3 SLC25A37 DLC1 PTX3 GYS1 PHEX EFNA3 FZD7 GAD1 CXCL6 ITGB3 NPHS1 NEURL3 VAV3 STAT5A CACNA1H CXCL8 MGARP CP RSPH1 PRDM6 SDC4 ZSWIM4 OPRD1 ARL16 GJB2 PLPP3 ARHGAP11A LY75 MT2A ECE1 RIBC1 IER3 HBEGF NFKBIE PRRC2A EFCAB6 PFKP PHLDA3 PFKFB4 PDE6B CARD9 NAV1 HMCN1 HTR6 PILRA TMEM47 OGDHL TAMALIN DNAH17 ARRDC4 FOXF2 FEZ1 LEFTY2 EREG SRGN CCND2 KLLN KCTD11 EGR2 PTPRD SSBP2 HK1 PLA2G6 ITGA3 MYEOV ESPNL CD69 PFKL CFAP70 PLAUR DMBX1 MTFP1 SRGAP3 ERV3-1 E2F2 PMEPA1 GPR20 TCAF2 TGFBI LCN12 GBP2 NTSR1 SLC35D3 TGM2 PTDSS2 PLCL1 APLN LCN2 AGBL2 MMP9 ITIH4 PAG1 H4C14 WNT10A CTSS SYNPO TMEM217 JUNB RASD2 CA9 DLL1 C1R BAIAP3 BRINP3 NEU1 IQCN RCBTB2 PCDHB13 CDH16 PRDM16 IRF1 CHRD DENND3 MSANTD3-TMEFF1 GAL AXIN2 MSMP TEKT4 GOLGA7B SLC16A8 CSGALNACT1 ZFAND5 RIPK2 PDGFB PGK1 STX11 DUSP8 PFKFB3 BHLHE40 CASTOR1 IL17RE AP3B2 KCNH2 SERPINF2 ABCC6 SYNJ2 TLR6 PLAT RASGRP1 PJVK ARHGAP22 PCDHB15 POU5F1 RNF224 TNFRSF11B GFPT2 H2AC6 NAMPT ITGB8 H2BC8 CHI3L2 CSF3 SMAD3 PARP10 N4BP3 SOD2 KIAA0825 DIPK1A STAC2 COLQ SFT2D3 BDKRB1 C1S TIGD1 SPRY4 VWA5A TMEM117 IKBKE GADD45B DNAI7 PLIN2 USP51 CASZ1 WWC3 BNIP3 SVIL ZC3H12A CDKN2D ADGRE1 CD70 GPR132 UCN2 KYNU CDC42EP2 PRSS53 FTH1 BAIAP2L2 SHH SLC22A3 TNC TP53INP1 SLITRK3 NOTCH2NLA DUSP9 SNAPC1 SLC52A3 SSC5D TSPAN18 SLC2A6 CAMP RIMBP3 DUSP10 H2BC5 RIPOR2 LRGUK ANGPTL4 CASP10 SLC2A2 RIMKLA NFKB2 SAA1 SHANK3 FAM43A GBP4 CDNF TNFRSF10D ADM SLC45A3 FRMPD3 COL16A1 CATSPERE ZNF395 AMPD3 SLCO4A1 SIGLEC15 CNGB3 COL12A1 COL28A1 TPM1 EPAS1 SAT1 TM6SF1 C8orf58 CELF6 CHAT BID CCM2L CHMP3 KRT16 H2AC11 CYP27C1 NFKBIA SNED1 SHISA3 RTN1 SERPINA3 H4C8 PTPRE CCL20 PPP1R13L MT-CO1 CDC42EP5 MMP3 ABTB2 CHRM4 DNAH7 UPP1 IL3RA EPHX2 ERO1A HAPLN3 SUSD6 HOXA13 VEGFA DNAI4 VLDLR BMP6 HKDC1 H2BC21 PIK3R3 LOXL2 CNIH2 TSNAXIP1 EFNB2 NGFR PTGS1 PTGFRN ERMAP PRAG1 SNAI1 CYP3A7 RASSF10 IL1RAP H2AC7 DDN BHLHE41 PSTK WNT6 VCAN H1-2 C20orf204 CHST11 HPGD NFKB1 DLGAP1 SLC6A12 CFAP90 DNAAF1 TCN2 GPR160 SEMA4B TEX52 GRID2 DRC8 CBLN2 F3 BORCS7 MFAP3L SERPINB8 ACYP2 NOS1AP TNFAIP8 ANXA3 NOD2 SMOX CAPN12 TRABD2A ESAM CDKN1C THSD7A CORO1A GARIN5A ARRDC3 CFI CRABP2 NTNG1 FLRT2 ICAM4 KCNQ4 ERFE SLC27A3 COL4A1 GRID2IP LRRC66 LAMB3 ARHGAP45 CBR3 PLEKHG1 BIRC3 C3 KLHDC7A COXFA4L3 DUSP14 LRCH2 CRLF1 JUN CXCL2 GALNT18 PERM1 AKR1C3 SLC16A3 FAM219A UNC5A CD40 TNFSF14 OR2B6 CD68 PELI2 RNF24 WNT5A SPSB1 CACNA1G RND1 IFIT1 CDRT4 CDH18 RNF157 STC2 CD44 THSD4 MICAL2 CCL5 ZNF559-ZNF177 HPCAL1 TC2N RASL10B H4C15 C1orf53 MICB CAMK2N1 ANXA8 GCH1 CSF3R EIF3CL AGT EPOP PPFIA2 ICOSLG SLC37A1 FGB SPAG4 TNFRSF11A GJB1 IGFN1 INHBA BCHE TRPV1 PIM3 TAFA3 DPF3 DDR1 C1QTNF1 NT5E CHI3L1 SAA2-SAA4 MEF2C SESN2 TNFSF18 LCN10 KDM3A TNFAIP2 CYS1 ARHGAP4 KRT15 MROH8 LOC102724197 SHB GUCY1A1 LAMC2 BTG3 STOX2 SPHK1 ELF3 PMF1-BGLAP ATXN1 MAP2K6 NAV3 VNN1 FILIP1L CACNA2D3 DNAH6 KLF4 SPMAP2 LOC107984638 TGFA TNFSF10 HLA-F AFAP1 PBLD ADORA2A PCDHGB6 FOXO6 IL32 NUPR1 UPK1A SLC19A3 SEC14L2 GBP1 H2AC13 MAML2 CLEC4E ARFGEF3 MAP3K5 SLPI CDCP1 H3-7 STC1 CRYAB ARMH1 MT1X SLC6A17 TLR2 NPTX1 EPM2A CLDN1 CFHR1 NOCT CLDN2 H2AC17 CDKN2B GDF15 ALS2CL LHPP MYO18A GTF2IRD2B SHLD1 C11orf96 SLC17A7 LRIG1 PTPRJ FAM131B H2AC8 CHD5 PI3 MGAT3 BSPRY LRRTM4 LIAT1 SAA2 LINGO1 RGS2 FOSL2 BCL9L C1orf21 MMP1 HRH1 TMEFF2 GGT1 ABHD11 PIH1D2 LDLR LTB EXTL1 PDE2A PLAU CREB5 OXTR STS CAPRIN2 SBNO2 GRIK2 GRAMD2A IL1B ADGRB1 P2RY2 CXXC4 H2BC12 GARIN1A SGPP2 ST3GAL1 NPAS2 NIPAL2 RELT BNIP3L PALM2AKAP2 FAM110C GPR35 IL2RG ADAM8 PPT2 COL13A1 PRDM1 CCL2 TMEM92 CSF2 IFNAR2 PGAP4 IL11 UGT2B7 BCO1 NPR1 TNFRSF12A PIM1 KLF2 CAMKV SERPINE2 GATA4 SULF1 ADAMTS7 BMP5 TSPYL2 ADGRE2 AKAP3 EXOC3L4 NIPAL1 DUSP5 TRIM36 LIF MATK FOSL1 TNIP1 BBC3 RAB20 PCDHB12 RBPMS2 PFN4 G0S2 FHOD3 NRL CLDN4 EGR3 VCAM1 RNF152 LBP UNC13A CDA PHLDA1 ICAM1 CDH5 PTGES SULT1A4 TNFAIP3 CITED4 RARA LRRC75B IL10RA MRGPRX3 CAPN3 CFB MRPL23 MAFA FOXJ1 SCN1B MAPK10 CXCR4 KCNK10 BST2 IL12RB1 PDZK1IP1 HERC6 RAB3IL1 STK17A GRM4 MSI1 H3C4 ADTRP PPFIA4 LANCL2 SLC49A3 HSD11B2 CSRNP1 HOGA1 PTGS2 SIRPB1 BCL2A1 RELB DEPP1 RHEBL1 PDK1 KLF6 CLU LOX ASB2 RFPL1 DEPTOR SPRY1 AANAT NHERF4 CDH1 UCP1 PTGIR IL17C CUBN TNXB KRT17 MYCL C2orf72 LAT2 NAV2 RRAGD EBI3 VSTM2A ARSD BDKRB2 C11orf86 GPX3 SLC5A12 COX6B2 MAFF MMP7
Column: 12974_2022_2514_MOESM2_ESM.xlsx-Sheet1-SARS-CoV-2_productively_infects_human_brain_microvascular_endothelial_cells
Caption: To better understand the mechanism of SARS-CoV-**2**  Additional file 2: Table S2. Differentially expressed mRNAs (Control vs. Infection)

Genes (865): ARHGAP22 IFNAR2 HK2 NFKB1 NKX3-1 PFKFB3 SHLD1 CAPN12 DRC8 SCN1B RHOV KDM3A MRGPRX3 ZNF559-ZNF177 ALDH1A1 LRCH2 MYCL LOXL2 UNC13C RMDN2 STAT5A ITGB3 USP51 SHB PIH1D2 PIM1 GJB2 KRT15 VSTM2A CCM2L ADGRB1 LIAT1 MEF2C THSD4 SLC17A7 CD44 KLF5 TNFSF14 HTR6 VCAM1 IL17C PFKL SUSD6 EFNB2 HMGA2 PFKP RRAGD PHLDA2 INO80D GADD45B SLC2A3 PTX3 SLC2A2 CYS1 COXFA4L3 TGM2 ADGRE2 CDA ITIH4 SYNJ2 NDRG1 C1R SEMA4B SVIL ITGB8 ABTB2 FHIP1A KLHDC7A GOLGA7B ARHGAP45 VAV3 PYROXD2 OXTR PAX2 PHLDA3 CP PAG1 AFAP1 RIBC1 STAC2 NPAS2 H3C4 KLF4 UPK1A SHH NAV1 HAPLN3 PCDHGA9 RCBTB2 KLK10 INSYN2B BCO1 BMP6 CXXC4 PRDM1 PTGS2 HOXA13 PSAT1 SLC25A37 PIK3R3 CASP10 ERFE MMP3 NPHS1 CFAP90 BNIP3 H2AC8 PARD3B CORO1A RBPMS2 IL13RA2 KYNU TNXB H3C10 CD40 GRID2 SLC2A6 SPINT1 NGFR CXCL2 CDH5 BAIAP3 GRID2IP ANXA3 GPR160 SULT1A4 PPP2R2C H2AC11 DUSP5 PDE6B NUAK1 PELI2 PRDM6 LANCL2 HBEGF IER3 BIRC3 H2BC21 RIMBP3B LRIG1 DDIT4 EXTL1 C1S RAC2 CLU NES CDC42EP5 PPP1R13L RNF224 PPT2 FLRT3 SLC25A21 EFCAB6 HILPDA DNAAF1 LHPP ITGA10 C1orf53 PI3 DNAI7 PRDM16 PLA2G6 GRIK2 CXCL1 DNAH6 PJVK SLPI TINAGL1 FEZ1 TNFAIP8 WNT10A C1QTNF1 IL3RA TNFAIP3 MMP1 WWC3 UNC13A GPR146 DLL1 STOX2 COL28A1 FOSL2 MAPK10 EFNA3 MFAP3L PHEX SERPINE2 CASZ1 IRAK2 ADTRP FZD7 CAMKV SERPINE1 EPHX2 SERPINB8 KANK3 NPR1 TNFSF9 MMP9 FAM131B TNC WNT9A CRABP2 H3C15 C1orf21 CLDN2 RIPK4 STING1 C3 NOD2 TC2N SLC2A11 GALNT18 ITGA3 CD24 ERMAP MREG GFPT2 ASAP2 KCNK10 DUSP8 N4BP3 PTPRE IL32 GAPDH PLAUR CXCL3 CNGB3 BEST1 COL4A1 VPS52 CX3CL1 CHD5 PTPRJ CITED4 SHISA3 MRPL23 NOS1AP CHMP3 LAT2 SLC27A3 LINGO1 HOMER1 LDLR ESAM PHC2 NT5E NFILZ HMCN1 SNAI1 CBR3 ST3GAL1 PGK1 SLC37A1 E2F2 SERPINA1 NFKBIA COL13A1 GRAMD2A ELF3 TRIML2 PRSS53 HAAO TMEM217 HRH1 ABHD11 NAMPT TLR6 ZSWIM4 CA9 IL6 IL15RA ARL16 LEFTY2 EGR2 SERPINF2 SSC5D NPTX1 BHLHE40 EXOC3L4 ABCC6 CSF1 G0S2 PTDSS2 LTB DAW1 TP53I11 FOXJ1 RND1 FAM219A NIPAL2 SAT1 BTG3 SLC3A1 GARIN1A PCDHB13 F3 ADAM8 SYT17 TRABD2A FTH1 CREB5 MSMP LRRC66 NTNG1 SPMAP2 TGFBI UTY GTF2IRD2B AANAT EFNA1 ICAM4 MAP2K6 SULF1 GCH1 NSG1 BRINP3 GDF15 CTSS RSPH4A OR2B6 STS TEKT4 C2orf72 SLC6A12 STK17A UNC5A TAMALIN TNFAIP2 SERPINA3 CXCR4 PCDHB15 H3C6 CFAP70 PDZK1IP1 KCNQ4 RIMKLA CSF3 PPP4R4 RASD2 SLC2A1 THSD7A GPR35 MSI1 ARHGEF4 CYP27C1 TNIP1 SH3PXD2A IRF1 GTF2IRD2 SLC35D3 NRL SFT2D3 CACNA1G DMBX1 TCAF2 PBX1 LAMB3 DDR1 H1-2 PTGS1 FILIP1L PLAT CHST11 RARA SGPP2 INHBA GPR55 SLCO4A1 SRGN CHI3L2 NOTCH2NLA PALM2AKAP2 GJB1 CUBN SBNO2 IL1RAP CACNA1H LCN2 CAMP DDN CHRD CSGALNACT1 CXCL8 PSTK PARP10 CLEC4E DNAH7 MGARP MAML2 UNC5B ADAMTS6 HPGD ANGPTL4 ETS1 SERPINF1 PDLIM2 RTN1 CXCL6 CDH16 PFKFB4 TSPAN18 IFIT1 BDKRB2 SLC22A3 TM4SF19 DUSP9 NLRP1 IL12RB1 PPFIA4 H2BC5 SRGAP3 CDH1 PIM3 EREG RUNX1 PSORS1C2 PLEKHG1 LAPTM5 HUNK ARSD TMEM47 DUSP10 FHOD3 SNED1 H2BC12 AP3B2 KIAA0825 STC2 BSPRY SMAD3 CDH12 TXNIP SLITRK3 CYP3A7 INSIG2 CDC42EP2 PTPRU SOHLH2 BBC3 SIK1 BNIP3L RAB3IL1 MGAT3 NEURL3 PRSS22 MYEOV COL16A1 RHBDF2 KDM8 RNF152 STC1 PTGES SEPTIN4 HK1 GRM4 PMF1-BGLAP AXIN2 IL2RG IKBKE TMEFF2 ARHGAP11A ERV3-1 HDGF DIPK1A HKDC1 RIMBP3 ANXA8 PODXL CARD9 LIF TNFSF18 STX11 LRGUK SH2B3 TNFRSF10B SQOR AKAP3 ARHGAP4 LAMC2 MPC2 BST2 SLC52A3 PLPP3 VEGFA DEPP1 MATK BDKRB1 PRTN3 DENND3 TNFRSF12A HAS3 SLC16A3 AGBL2 DENND2D CDKN1C ADGRE1 MUC2 C11orf96 OSMR CACNA2D3 CCL2 MUC3A HLA-F BCL9L SMTNL2 SNAI3 MYO1B MROH8 CYP3A5 ADM PILRA PRRC2A NTSR1 SRRM3 CLDN4 H2AC7 SSBP2 EBI3 CCDC30 UGT2B7 FAM110C MCHR1 NFKB2 KAT6B SMOX SLC5A12 NAV3 CNIH2 LRG1 EGR3 PTGIR SLX1A IQCN PCDHB12 MAFF NFKBIE ATXN1 RPS6KA2 TNFAIP6 PTPRD EIF4B H2BC4 H4C15 HLA-B EPAS1 CDYL2 BIK MAP3K8 GPI C8orf58 ARG2 LY75 SAA1 LCN10 CRYAB CEBPB KLLN ICAM1 HSD11B2 PDIA2 CSRNP1 TMEM158 BCO2 CELF6 CFB GPR37L1 NIPAL1 GPX3 CCND2 GBP3 ARRDC4 FRMPD3 SHANK3 P4HA2 CPO P2RY2 GATA4 GAL LCN12 CFAP206 PLCD4 DEPTOR VLDLR ARMH1 ERO1A MYCBPAP GGT1 MAP3K5 PGAP4 PTGFRN CSF2 ASB2 SMG1 CAPN3 SIRPB1 RELT UPP1 OSR2 ADAM28 RGS2 CDKN2D DNAI4 HIVEP2 MT2A CHI3L1 BID KSR2 ANKRD37 CDKN2B PLIN2 PFN4 PERM1 OPRD1 HOXD11 S100A3 HOGA1 SLC6A17 CDNF COX6B2 TNFRSF11A KLF2 SAA2-SAA4 KRT17 CFHR1 FHDC1 CASTOR1 SEC14L2 CAPRIN2 SYNPO FAM162A ZC3H12A NHERF4 TNFRSF11B SESN2 TRPV1 RSPH1 LBP ERP27 MICB TNF ALS2CL DLC1 RNF24 H2AC6 PMEPA1 POU5F1 VSTM1 BORCS7 PDZK1 PDE1A ALDOA MMP7 TSNAXIP1 JUNB TMEM92 TMEM270 BHLHE41 NEU1 ARFGEF3 FOXA3 CAMK2N1 ACYP2 AGT KCNH2 BAIAP2L2 CDCP1 RIPK2 SAA2 DCDC1 CFI COLQ RSKR B3GNT5 ADORA2A SDC4 TGFA TPM1 CDH18 OVOL2 GPR20 GAD1 VWA5A TNFRSF10D UCN2 SLC49A3 PODNL1 RHEBL1 DLGAP1 NAV2 MEFV CD69 NKD1 TAFA3 PRAG1 CACNG6 HPCAL1 SPHK1 FAM43A COL12A1 FGB ENO2 C20orf204 FOSL1 TRIM36 MTFP1 LOC102723996 JUN GARIN5A NPY1R ERRFI1 GYS1 CBLN2 KCTD11 SH3GL3 VSTM2L CCDC187 RNF157 TCN2 NEK4 VCAN BMP5 VDR PHLDA1 KISS1R TM6SF1 H2BC8 ZNF395 BCL2A1 SPRY4 IGFN1 LRRC55 AMPD3 AKR1C3 ICOSLG LRRC75B P4HA1 CATSPERE LAMP3 IL10RA C11orf86 H4C8 BCHE SCARA5 CD70 WNT6 FOXF2 H2AC17 SYT12 DUSP14 RASL10B RASGRP1 RIPOR2 MAFA FAM228B PDE2A CHAT PBLD SNTB1 ADAMTS7 PPFIA2 VNN1 LGALS1 EIF3CL GBP1 RELB GBP2 IL1B LYNX1 LRRTM4 HOXD1 ZFAND5 EPM2A PDK1 DKK1 POFUT4 TSPYL2 TP53INP1 SCHIP1 FLRT2 AMACR MT1M KIRREL2 MT4 SLC19A3 SNAPC1 AK4 MT1X IFNGR2 RFPL1 SPSB1 NOCT SPAG4 SPRY1 EFCAB12 HERC6 SLC45A3 IL11 KRT16 CCT6B TNFSF10 CRLF1 CCL20 MMP10 LDHA SIGLEC15 SACK1B DPF3 CFAP47 TOX2 TLR2 IL17RE GBP4 GPR132 PDZD2 ATF6B NOTUM SPI1 CHST15 FGFR3 ESPNL KCNN4 TEX52 PDGFA ECE1 MICAL2 RUNX2 UCP1 MUC16 OGDHL PSD2 LOX KLF6 PDGFB CHRM4 SLC16A8 GUCY1A1 CLDN1 TIGD1 NUPR1 ADI1 CSF3R CD68 CDRT4 APLN LHX2 CCL5 CLIP2 FGD6 PCDHGB6 TMEM117 PLAU H2AC13 H4C14 TBC1D8 PLCL1 PLXNA1 DNAH17 RAB20 L1CAM NTN1 WNT5A RASSF10 ARRDC3 EPOP
Column: 12974_2022_2514_MOESM2_ESM.xlsx-Sheet1-Unnamed_1
Caption: To better understand the mechanism of SARS-CoV-**2**  Additional file 2: Table S2. Differentially expressed mRNAs (Control vs. Infection)

Paper: PMC9198209
